Gene lists read by software from the paper's tables and supplementary files (Rummagene). Names were converted to human gene symbols, whatever the organism studied; row order is not kept.

Genes (5): CD163, MRC1, CD80, GAPDH, CD86
Column: main.nxml-Table_1-Gene

Paper: PMC11850746
